Paper: PMC4784387
Gene lists read by software from the paper's tables and supplementary files (Rummagene). Names were converted to human gene symbols, whatever the organism studied; row order is not kept.

Column: 12864_2016_2550_MOESM9_ESM.xlsx-Sheet1-SGD
Genes (6): CHEK2, FBXL5, FEN1, GIT1, SOD2, THRB
